Gene lists read by software from the paper's tables and supplementary files (Rummagene). Names were converted to human gene symbols, whatever the organism studied; row order is not kept.

Genes (8): C12orf57, C5, C6, C7, C9, DIO2, DIO3, SLC10A4
Column: sensors-18-00334.nxml--Layer_1
Caption: neural network for false alarms elimination, and the architecture of it is shown as **Table 3**  The architecture of neural network for discriminationInputC1P2C3P4F5F6F7Output

Genes (5): ATP5PF, C3, F5, F7, SLC10A4
Column: sensors-18-00334.nxml--Layer
Caption: neural network for false alarms elimination, and the architecture of it is shown as **Table 3**  The architecture of neural network for discriminationInputC1P2C3P4F5F6F7Output

Paper: PMC5855143
